Paper: PMC11977604
Gene lists read by software from the paper's tables and supplementary files (Rummagene). Names were converted to human gene symbols, whatever the organism studied; row order is not kept.

Column: FSB2-39-e70518.nxml-TABLE_1-Gene
Genes (12): OSGIN1, IL1B, SMAD7, SIRT1, GDF15, TNF, SQSTM1, GAPDH, TGFB2, IGF1R, IL6, NFKB2

Column: FSB2-39-e70518.nxml-TABLE_2-Gene_ID; FSB2-39-e70518.nxml-TABLE_2-Gene_name
Genes (8): SQSTM1, SMAD7, SIRT1, IGF1R, TGFB2, NFKB2, OSGIN1, GDF15
